Paper: PMC8475730
Gene lists read by software from the paper's tables and supplementary files (Rummagene). Names were converted to human gene symbols, whatever the organism studied; row order is not kept.

Column: v1.xml-Table_2-Unnamed_0
Genes (30): CELSR1, FZD1, FZD10, FZD2, FZD3, FZD4, FZD5, FZD6, FZD7, FZD8, FZD9, WNT1, WNT10A, WNT10B, WNT11, WNT16, WNT2, WNT2B, WNT3, WNT3A, WNT4, WNT5A, WNT5B, WNT6, WNT7A, WNT7B, WNT8A, WNT8B, WNT9A, WNT9B
